Paper: PMC11981643
Source: Rummagene, which extracts columns of genes from supplementary tables. Genes are given as human symbols even where the study used another organism, and not in the table's order.

Column: v1.xml-Table_2-Genes
Genes (19): IL32 S100A4 S100A8 GZMK PPBP CD74 KLRB1 ITM2C MS4A1 CCL5 HBB RPS20 RTKN2 FCGR3A TCF4 IL7R MZB1 CD8B GNLY

Column: v1.xml-Table_2-Unnamed_2
Genes (18): CD8B LYZ IL7R FTL IL32 TYROBP XCL1 RPS20 CD79A CCR7 AIF1 FCER1A GPR183 ITGB1 HLA-DRA TUBB1 CD8A SERPINF1

Column: v1.xml-Table_2-Unnamed_3
Genes (25): SPARC CD52 CTSW LST1 ITM2C MS4A1 FCGR3A NOSIP GZMK CD74 TYROBP TCF4 SPINK2 GPR183 LTB KLRD1 DUSP1 IL32 KLRB1 TNFRSF4 CD8A ITGB1 HLA-DPB1 BANK1 HLA-DRA

Column: v1.xml-Table_2-Unnamed_4
Genes (22): NKG7 LTB CD8B CTSW TCL1A GPR183 PRSS57 VIM GZMK IFI30 CD74 SERPINF1 TNFRSF13B HLA-DRA CD3D FTL CD8A CTLA4 ITM2C GNLY IL32 CD3E

Column: v1.xml-Table_2-Unnamed_5
Genes (22): CD3D VCAN GNLY FOXP3 HLA-DRA S100B RALGPS2 NUCB2 PTPRCAP CCL5 CD79A CDKN1C GPR183 RPS20 CTSW NKG7 HLA-DPB1 LTB ANXA1 ITGB1 CD8B KLRC1

Column: v1.xml-Table_2-Unnamed_6
Genes (24): CD3E IL7R SAMHD1 IL2RA LST1 TYROBP GZMK TNFRSF13B KLRF1 PSAP ITGB1 SOX4 AIF1 CD3G CCL5 TIGIT TCL1A CPNE5 HBA2 RPS20 CD14 IFITM1 RTKN2 YBX3

Column: v1.xml-Table_2-Unnamed_7
Genes (26): NKG7 KLRC1 HBB VIM ARPC1B PSAP ACTB FHIT BANK1 HCST RPS20 KLRB1 IL2RB TNFRSF13B IL32 TCF4 HLA-DQA1 MS4A1 IL2RA AQP3 ITGB1 TCL1A S100A4 CCDC50 CD3D AHNAK

Column: v1.xml-Table_2-Unnamed_8
Genes (25): S100A4 CD3D SOX4 CLEC4C IKZF2 CD8A RRM2 GAPDH FCGR3A HLA-DRA CD8B JUN LYZ CD7 KLRB1 SERPINF1 HLA-DQA1 MS4A7 XCL2 LTB CD74 IL32 AHNAK HBB ITGB1

Column: v1.xml-Table_2-Unnamed_9
Genes (23): AIF1 CD74 KLRB1 TYROBP CD247 SOX4 CD3D PTPRCAP ITGB1 IKZF2 HLA-DRA IL7R FCGR3A HLA-DRB1 IL2RB RPSA TSHZ2 LTB GZMH NRGN LILRA4 HBB DERL3

Column: v1.xml-Table_2-Unnamed_10
Genes (24): FOSB PASK CENPF S100A4 TSHZ2 LTB S100A10 TNFRSF18 POU2AF1 CCL5 NCR3 IL2RA MZB1 IL32 NAP1L1 VIM IL7R HLA-DRA TYROBP CD3G CLDND1 CD40LG KLRD1 RTKN2
